Source: Rummagene, which extracts columns of genes from supplementary tables. Genes are given as human symbols even where the study used another organism, and not in the table's order.

Genes (6): KITLG, IL13, CCL5, IL4, IL5, IL3
Column: 1476-7961-2-7.nxml--Cytokine

Paper: PMC425596
